Source: Rummagene, which extracts columns of genes from supplementary tables. Genes are given as human symbols even where the study used another organism, and not in the table's order.

Genes (1630): CBY1 MARVELD3 MARK3 HSPA6 ZNF668 MLST8 REG4 PMFBP1 COA8 SMIM29 COLEC11 FAM167A DMC1 TM4SF4 P2RX4 PDZK1IP1 UBXN11 CEBPG ORMDL3 BCL7A SCGB2A2 ACOT1 FCHO1 PPM1G PREB MRPL43 EFCAB8 LSM4 ABCC2 ABCB11 STKLD1 ADPRH UTS2B RASSF7 CCDC116 MOCS2 SURF2 SIGLEC1 NFIB COLEC10 FCGR2A FUT1 BLOC1S2 CBFA2T2 CSRNP3 DPH5 CFAP20 NECTIN2 LIPC TBL3 S1PR2 PITPNB PRKAB1 SLCO1C1 FGF17 MAPDA FOXRED1 BCL9L MUC6 KHK SNX27 TCHH TMX2 TENM2 ZNF469 EVI2B PRR30 SPINT2 AP2A2 H2AZ2 TMBIM1 ABITRAM AFF1 NIPAL4 CXCR2 COX15 ZNF280D ATP4A ISG15 GNL3 SSH1 RAPSN SLC25A10 SPPL2A ZPBP2 CYP2W1 CRYBB2 ZHX3 CATIP FBXO42 RPS7 OR5B12 THBS3 MRPS21 GSTT1 E2F1 CAPZA2 RPRD2 MAP1S RBMXL1 DYNLL1 CCT8 CPN1 TOMM40 OR5B21 KYAT3 BCL2 OMG TMEM187 DPF1 YDJC USP39 ZDHHC12 CEP120 RNF181 SLC39A8 EMSY CELA2A SRARP S1PR1 DDRGK1 ST3GAL4 TIPE3 CCDC18 CKS1B RBMS3 TUBG1 EEF1AKMT2 SBSN RORA LGI3 KLF15 CA11 TULP4 ZDHHC18 SLC5A6 WDR91 IRAK1 ADAMTSL4 MAT2A MICALL2 ABRAXAS2 UBOX5 AMN IFI30 SYNPO2L RUSC1 OR1S1 MMP15 ALOX5 GOLT1B PHKG2 TNPO1 FAM184B NSUN5 OR12D2 MYZAP SERTAD2 MAPRE3 MAP10 PCNX3 AFF4 NCF1 MUTYH LRRC56 OR11A1 FGFR3 SACK1E MPV17 MCU SLCO1B3 MYO9A GABBR1 GSTT2 PTMS ARIH1 PDE4C ARHGEF11 NPM2 PLEKHH3 MMACHC CNTF ABRACL TECPR2 SIRT2 RPL31 LPP DR1 ITGB2 UGT1A4 DHODH LRRC1 KPNA4 TNFSF14 TINAG GALNT16 RANGRF FLRT1 LZTS2 UBR3 CTDSPL2 ADAR DNASE1L2 TAL1 HELZ2 CDC42BPB ATP5MC1 CYREN CASP8 MEX3A UGT2B10 NUP205 CCDC12 ATF1 NUP160 MTCH2 OR5V1 C2orf68 NEIL2 PKN2 OR2H1 SPG11 ARAP2 GSK3B C1R MSI1 CXCR1 CAPN12 BICRA ATP6V0A1 ALLC DCAF16 WDPCP GNAZ OR6Q1 DDX17 FST ADAP1 HTT ECM1 TMEM120B OR5D18 LACTBL1 GTF2B CCNE2 PTPN3 OR9Q1 PTPN12 RIIAD1 OR4C16 NRBF2 FAM53A IFT172 NR1H4 MMEL1 PSEN1 BLMH FAM110B TMEM69 OR4C11 SPECC1L LAG3 PIK3R3 SH3KBP1 ADAM15 XKR6 CLDN11 ZNF70 ADAM19 SELENBP1 OTX1 STK25 TCEA3 TNFRSF6B CLK1 CASTOR2 ASTN2 UGT1A10 LACTB CA14 CKB HSD17B14 RGL2 FAM13A AAMP LRPAP1 BUD23 CTSS SYTL4 GATC DNAL4 SLC4A1AP SPHK2 BNIPL ARID1A RASAL2 CCDC60 ADD1 TRAP1 ARHGDIG CXCR5 UBAP2L SLC9A4 HSD17B13 PTPMT1 DENND2D RNPS1 SETD1B CDK5RAP1 SIPA1 TRAK2 MACROD2 PHLPP2 ZNF646 SLC25A34 CIART SUMO3 NAA10 VAMP5 NUP210L POLR3B PLXNB2 LRP2 TTC29 LRRFIP2 GINS3 GTPBP1 ILRUN PTTG1IP FUT6 OR4S1 EZR SH3BGRL3 KBTBD4 FLT3LG UQCC5 ERLIN1 GTF2IRD2 BCLAF3 SFN TAF4 SPPL3 SEMA4A KDM2B TACC3 TBL2 MAL2 SUN2 GGT5 CHEK2 RPL9 STRADB BCKDK VPREB3 OR4C13 SSR1 COX6A1 VEGFA VPS45 ETV3L GTF2I DTWD1 LIME1 MRPS12 IST1 USP47 EPCAM SLC30A7 THEM5 PTPRJ GPR39 HSPA12B INSL3 GNLY KLHL26 SRCAP OR5F1 AXIN1 FRMD5 NOSTRIN CKM LIAS ACP1 MED13 DIP2B AGBL2 ICE2 BBC3 ZBTB17 UGT2B17 KAT5 TRMT61A CHD6 OR4A16 GDF9 TMEM82 SELPLG FLACC1 DOCK11 KRTCAP3 SMIM18 PHTF2 ZNF513 PPP1R21 IKZF3 FFAR4 NR2C2AP FGFR2 SLC50A1 ATP8B1 SHE B3GNT3 MYLK FCRLB HNRNPUL1 SAMD3 PPARD SH3PXD2B LUZP1 C1QTNF4 GFRA4 ARPC2 PLEKHN1 KMT5A MARK4 AKR1C8 OR4C12 ZNF827 HNF4A SLIT1 HSD17B1 SLBP LITAF SETD2 FCRLA IQGAP2 STAT4 STX4 LRRC75B WDR20 FNBP4 ANKS1A CFL1 ZNF774 CATSPER2 SULT2B1 SENP7 C3 TARS2 IQGAP1 SHROOM1 GPER1 GSDMA TDRD10 SPC25 MAS1L ZNF335 CENPA UCN RILPL2 RAB11FIP4 CHST7 FNBP1L BICC1 TRIM73 SPACA4 NDUFAF6 ZFPM1 EIF5A2 JAML UBE2Q1 PRSS53 NPTN USP36 SPI1 TCP11 AKR1A1 STX1B KLC1 SPATA31H1 UGT1A1 TOE1 LPXN ORAI1 EIF3J CYP7A1 SUPT7L TREH INSYN1 RNF151 CLK2 PCNP AZU1 HPD CPD CCDC163 KCNN1 CAD HDLBP TNFSF10 TOMM22 REXO4 PARP6 PLCG1 PAPLN GOLPH3L TMEM25 CFAP263 SEMA4B FAAP100 NDUFS3 SOX9 KMT2A EXOC3L2 STRA8 DDTL DYNC1H1 KCNN3 LINGO4 CSTF2 BCL7C INTS1 HPDL NUDT13 PRSS36 CELF6 FHIP2B PLPPR3 SUSD2 ZNF76 NTHL1 HGFAC UGT2A2 MPV17L2 CTF1 ENTREP3 CCER2 CAMK2G ACTG1 NPAS2 JOSD1 CUX2 UBQLN4 GRM4 TRAF7 PFAS CELF3 HSPA4 KLB RRP12 CACFD1 SYT11 CTRC RAF1 SYTL3 MLLT3 TRIM74 CROCC SPEN SETDB1 DRICH1 KIF9 POLR2M KHDC4 UGT1A7 POGZ GRP RECQL GCKR RPS18 ATAD1 PPP6R2 RBPMS UBXN2B SYNJ2 TP53INP1 CHI3L2 ZNF768 LIN7A SLC9A2 MYO18B OAZ3 RASL11A ENSA PPIA SDCBP TMPRSS2 SLC25A44 PRPF3 POLR3A EPB41L4B SPDEF DPYSL5 GLT8D1 UBR1 CRTC1 PKN3 SLC2A6 OTUD7B ARHGEF2 PELO TMEM245 MOB2 UGT2B15 TPM1 RD3L MEF2B PMF1 WASHC2C ENTPD7 FZD9 ZDHHC5 OXLD1 TAF11 MAPRE1 HCFC1 RUFY4 RIT1 ZNF512 NPLOC4 PGAP6 REEP4 SEC24C SLC9A7 GPR146 CABIN1 ACADS JUND MLLT11 MUC1 DCAF4 OR10Q1 DHDDS LENEP EIF1AX BAZ1A ENDOG MLIP IFT80 KALRN RHPN2 LEAP2 COQ5 BICDL1 SMAD3 REPS1 FRAT2 HIP1 LHFPL7 LSM6 IL18RAP NOL12 SIPA1L2 MLXIPL GALNT3 ING1 GON4L PIK3AP1 BCR MRPL9 GATA4 CDH4 DCST2 SZRD1 TGFB1 ST7 SOWAHA KRABD4 ZFYVE1 NCK1 CWF19L1 NOSIP UGT1A5 COL4A1 YES1 OR5D14 CARS2 TCP11L2 TTC28 GAPDHS MICU1 TRIP10 NME4 PLA2G1B MICAL3 CAVIN1 DNAJC5G ARRDC2 HSPB7 MCL1 STIMATE SETD6 GGT1 IL27RA PPP1R3B OR2H2 EML4 HAX1 JMJD1C OR4A47 THRB PPIL3 UBE2Z PARD3 MRPL12 SET ITIH1 TRIM48 ZNF689 RIMBP3C FNDC11 TMEM233 C22orf15 MYOF MIF FCHO2 PALM3 EFNA5 CD3D NDRG4 OR4A15 MUSTN1 PDX1 ASAH2B FCGR2B ZBTB9 HEMK2 YY1AP1 ATRN MAST3 FBLIM1 METAP2 SLC38A11 OBP2B LRRC3C SORBS2 ECI1 NASP CAMKK2 PXN SNX17 IMPG2 PTH1R BCAT2 APOE FECH CYP2C9 STAG1 TENM4 CTNND1 IQCH UPB1 LPIN3 EMILIN1 ZNF785 MUS81 UBASH3B GPN2 UGT1A3 AKR1C3 ACTN4 DNAJC16 CAPN2 NOC3L DMRTA2 BPTF COASY MTRFR RPLP0 TMPRSS11E POP5 ITIH4 MAMSTR OR8I2 SLC25A35 SBNO1 RNASEH2C SMTNL1 VKORC1 ZMIZ2 PGAP3 PLA2G12B ZGPAT FARP2 TIMM10 EFHD2 RHOF COPE BAG5 FAF1 DDX49 MTA3 FNDC4 RNASEH1 TAPBP PYROXD1 PTPN23 FAM227B UGT2B4 TESK2 CIT RFXANK UGT1A9 C1S PDE6G DEFB130A VPS52 IFT38 ITGA2 TTC36 PURB MINDY1 MYMK PSMC3 HNRNPK RCC1L TM4SF1 CHLSN EIF2B4 LCMT2 GLYAT MSMP STRC RWDD2B CD52 IZUMO1 DNAJB12 UBE2G2 H1-0 SMAD1 BABAM2 CD3E POFUT4 SLC35G2 SMNDC1 UPK2 RP1L1 CTSA CNOT1 RPL22L1 DNASE1 PTEN FAAP20 WBP4 ELP1 KLHL18 TAT AP4E1 SLCO1A2 PLTP RREB1 TDRD9 PYGO2 CLP1 PAFAH2 RPS2 SNRPC KDM1A OR5B17 NEDD4L AP5B1 TMEM147 COQ8A ACOXL GBP4 CLCNKB RENBP TTBK2 ADH1B NTN5 SFTPB MCC GSTT2B SLC35F6 SLC2A13 OR4S2 ALDH1A2 TMEM140 NUDC CCDC50 CCNI2 SH2D3A PHRF1 SERPING1 GBA1 RGP1 CKAP4 MMP11 NAA60 DDI2 USP3 FUT3 IL12RB1 SURF4 RGS12 UGT2B7 OR4C3 INTS2 PKM ADAM30 ADAMTS13 TRIM46 PLD6 EPM2AIP1 FBXL19 APOC1 MICAL2 DEFB135 CTSK CCDC137 CREB5 DHRS9 SIPA1L3 ZNF747 MED19 PRDX1 BRICD5 OIT3 CDK6 OR10W1 SKI ARL16 PMVK ALDH16A1 TNKS PHF6 TM4SF18 HP DPY19L4 EPHA1 KLF5 UPF1 STYXL1 CALN1 ELF1 UNC119B PBXIP1 DAXX SCGB1D2 PCIF1 CIB1 MET FLCN IRF7 ARCN1 SELENOH TEX46 ARHGEF15 ADAM33 EVA1A UBE2L3 TXNL4B PNKD DOK7 IQCN MLF2 ECT2L TIMP4 ZFAND2A ASAH2 GTF2A1L RGL4 CELF1 STX1A TGM7 GCN1 MTMR9 TNFAIP2 SURF6 STIMATE-MUSTN1 HPRT1 PKLR SRRM4 RNF10 GBA2 RAB25 DNAJC30 UGT1A6 EHF CGNL1 BANK1 MAST2 USP44 C2CD4D ANXA3 TCHHL1 ALPK2 NOTCH2 GALNT6 EHBP1 NUDT18 HNF1B NCOR2 OR10C1 UBE4A CDC42BPA TMEM40 POC1B-GALNT4 COL4A2 AGBL5 MYOZ1 TDRKH HMGA1 TAS2R41 RNF40 ZYX TRIM54 OR5B3 LHPP GRK3 QNG1 NECAP2 GADD45G EFNA1 MKRN2 ACE KRT8 HSD3B7 SLC25A15 DRAM2 ADGRL2 PERM1 TRPM7 PLEKHM2 SLC35G5 TSPAN1 CREB3 JAK3 SYNE1 MSRA FNDC9 ABHD1 BCL2L11 C17orf58 KCNK3 ARFRP1 ITPR1 MYBPC3 COX7A2L TOP1 RORC SLC17A8 RPS6KA6 COBLL1 ENAH FGF21 RTEL1 TRIM59 ZNF674 CYP26C1 AKAP13 NPR2 POC1B PRUNE1 SNF8 DDT CASP9 SCGB2A1 SBF1 NARS1 RERG NCAPG SCAMP3 MED22 ITGA9 MROH2A MECP2 OR4C15 FCGRT FSHR DYNC2I2 GRAMD2A NUDT3 PDZD7 FRRS1L FDPS FBXO17 AGMAT RSPO3 TMEM171 LMNTD2 SGSM1 SMC4 GBP3 TLN1 HNF1A KLLN AXL ARHGAP4 TRIAP1 CEPT1 GOLGA4 MAP3K15 WDTC1 ZFAND4 MYCT1 RXFP4 EXOC6 GYS2 HPR CDC42SE1 MLEC DMTN CENPW NHERF2 SLC30A3 CASKIN1 TCF23 TCF12 PHLDB1 PEPD TTLL13 L3MBTL3 SCGB1A1 GIP FPR3 RFX4 TRIOBP CEP55 ZNF764 TSEN2 SLC43A1 ZSWIM5 STON1 FPR1 STAB1 SCUBE3 TP53BP1 SRSF9 VAMP8 GRB7 STON1-GTF2A1L HEXA USB1 CLDN24 PRMT6 HDX PRKG1 GCLC MAP7D2 FOXN2 NOX1 ANO7 CNTNAP1 POM121C MLX MFHAS1 ZFP91 YPEL4 POM121 STK39 ITGA1 DCST1 PEAR1 RAB3A PACSIN1 HMGN2 OST4 STIL RPL7A SCAP PHYHD1 RASIP1 TMEM60 CTNNAL1 ITK CHUK PRSS55 LCORL IGLL1 PPP2R3A HRAS PARVB MSL2 ADORA2A PRXL2B ASH1L EXD2 NR5A2 SLC11A1 VPS37D C1orf54 MTX1 OVOL1 TMEM8B NGRN CYP2C19 CDK2AP1 KIAA1671 MAP3K7CL MYO1B YIPF4 PPP1R15A SFMBT1 PGCKA1 TUBGCP4 CGREF1 CCND1 ZNF281 EIF3K BRSK2 TRAF3 C3orf80 GUCD1 WDR46 AP1G1 SLC4A11 NRTN ORAI3 LRRC8A TENT5B NOP14 BTBD18 KYAT1 INTS8 CD3G KRTCAP2 FLAD1 GPBP1L1 PBRM1 PDIA2 ARHGEF19 S100A10 NLRC4 PROX1 SLC2A11 SLX4 ZNF19 PRSS8 FKBP8 ENOSF1 ASAP3 ZFYVE21 KLHL27 TTC27 DHX38 NOL4L FAM131C MRPL28 DBP TP53BP2 HCN3 GKAP1 FAM180B OR5AS1 DEFB134 ABHD11 PTBP1 ZNF688 EFHD1 SNX9 SOX7 LRRK2 CORO1C HSCB RCOR1 FAM221B DENND6B FAM53B PFDN6 FLRT3 SEPHS2 NRBP1 ACSS3 CCR10 TMEM129 SPCS1 LMNA AGAP5 TBC1D13 NBEAL2 DLG5 RPS10-NUDT3 MLXIP NR1I2 BCL7B MKRN2OS TMEM150A CFAP141 GTF3C2 DUSP12 PIGV NR0B2 CINP NAGLU UGT2B28 PPARG PPIP5K1 EIF2AK4 DNMT1 NISCH CSNK1G3 FSCN2 NF1 FOXB1 NT5DC2 TPM3 PLAU SIRT4 CATSPERT GABPB2 MPRIP TNIK CALD1 TRNP1 NTSR1 OR5L2 USP50 HNF4G UQCRQ SMARCB1 TRIB1 ITGAL DNMT3B RETREG3 C8orf74 UGT2A3 HIGD2B CAGE1 LTN1 PPP1R14A UGT1A8 ARL14 GALNT4 ELP6 IL6R CTSB FUT2 ZCCHC10 ARNT MSH6 SUGP2 BORCS8-MEF2B SLC25A28 MORN3 GOLM2 NEK4 MAP1A GPR156 FGF7 DEFB136 BZW1 NAT2 PKD2L1 TUBG2 ADPGK KPNA2 PXMP4 FDFT1 PMF1-BGLAP KIF27 GGCX SEMA4G SYNGAP1 RPS11 SSR2 PLCE1 RSPH14 CSNK2A2 ASRGL1 GTF2E2 USP12 SLC75A1 SGIP1 DKK3 FKBP6 SH3BP2 EFNA4 PIK3R2 LHCGR DPM3 MOK CCDC121 HORMAD1 PSMC3IP SETD1A TRIM51 LAMTOR2 CNOT4 ERI1 CRYBB3 B3GALT4 HHIP TTLL10 RPS24 LRRC71 ZNF436 DCAF5 PRR14 COMMD7 FCGR3B HGS L1CAM WDR88 BLTP3A EXOC3L4 CYP26A1 DERL3 ATF6 CHD9 OR5D13 EMILIN3 IGF1R SNX32 SLC4A8 GTF2H5 BIRC6 PRSS54 RMI1 CDKN2C KDF1 EIF5 UBD SARS2 ATP5MG FHAD1 PPM1L CYP19A1 KAT8 UGT2B11 APH1A GPN1 KRAS OR5B2 ITIH3 SLC2A2 SCGB1D4 IL20RB SPOUT1 RBM25 GTF2IRD2B SH3YL1 RPL18 DAO CUTC DAP3 TTC34 C12orf43 SRP14 AHNAK C4orf51 ARHGAP19 WWC2 ZBTB7B CTC1 ODF4 MAP3K11 ANP32E UGT2A1 EFNA3 FASTKD5 SLF2 BRIP1 GDPGP1 HNRNPA2B1 TAS2R60 FAM227A HR RAB26 OASL SLC7A14 IAPP SCNN1A AKR1C4 PRAG1 PDE3A PCCB CD276 KCNG3 BAZ1B DNMBP CCDC97 ANAPC5 RALGPS2 CERS6 BMF SLC10A7 ZNF341 FSIP1 ISYNA1 ELL NDST2 MLH1 TMED5 APPL2 RALGDS ONECUT2 BLK BBS4 SERPINA1 GLIS3 GPATCH1 ITPA CRYBG2 CBLB BACH1 LTBR PKD1 TRIM50 CERS2 GMEB2 SDHB C16orf90 SENP8 CYTH1 RELA LZTS3 EXTL2 EPHA2 OR5L1 CABP1 MRPL33 CLDN23 GPATCH3 CYLC1 CEBPA IFT46 ALKAL2 CACNA1H KDELR3 CBX3 SPX SPTAN1 RPL13A HMGB1 BORCS8 CEP85 LTO1 E2F2 SCT PLEKHA4 ZNF839 PPP2R5C COX19 ZBTB46 ANXA9 ATRAID MSANTD1 CFAP119 NOXO1 RPS10 A1CF TRANK1 AAGAB ZSWIM8 RCN3 SPATA21 PINX1 HNRNPR GBGT1 PLB1 PGP REC114 ATP5MJ CLDN22 MSTO1 KLHL8 CCDC160 FBXO11 PPP1R13B CDHR5 ATXN1L RBKS LHFPL2 SLC2A4RG MTF2 CLCNKA RPL21 TULP2 P2RX7 E4F1 CHCHD1 OR10AG1 ANXA2 RAB36 RAB35 CCDC17 NFKBIB KLHDC7A GRK4 REEP3 SALL1 PIWIL3 GSDMB CHCHD10 TEX35 IL18R1 FRAT1 TSC2 RNF34 FOSL2 OR5I1 GOSR1 SHC1 CELA2B SLCO1B1 PLEKHO1 MACROD1 SEC16B RPS6KA3 KIF26A PRTN3 CYP2C18 FCGR3A OR4P4 SURF1 ZER1 USP16 XRCC3 MRPL4 ARL15 CYFIP2 GCOM1 CPLANE2 EVI2A PGM1 TBC1D8 USP8 MXI1 THBS1 NSMAF GPBAR1 HES4 MMAA MYL3 HSP90AA1 RSBN1L SLC39A13 SNRPD3 NFE2L3
Column: 41387_2026_440_MOESM12_ESM.xlsx-Sheet1-Unnamed_1

Genes (1628): UGT1A10 UPF1 DNAL4 HSD17B1 SLC2A4RG RPL7A SENP7 SLIT1 DCAF5 TMEM233 TUBG1 C1R PMF1-BGLAP KMT5A ZBTB9 CELF6 FLCN MLST8 C8orf74 GRP UNC119B PTPRJ TAS2R60 NTN5 HAX1 STK25 SLC35G5 CTC1 CLCNKA RPL21 EIF2B4 UCN PHTF2 ZNF688 UGT2B28 DNASE1 PINX1 SH3BGRL3 STAB1 SNX27 RRP12 ARCN1 MRPL12 NUDC WDR88 PKN3 KRT8 B3GALT4 CENPA FAAP20 BCL7B NRBP1 EZR MAP1S MXI1 RAB26 RASAL2 MARVELD3 MKRN2OS MMP11 TSPAN1 RSPH14 ANXA9 CD3G RILPL2 CHI3L2 COPE CSTF2 PTTG1IP TEX35 SPINT2 COL4A1 USB1 RPS7 RREB1 ARHGEF19 LRP2 EFNA3 CYP2C18 AHNAK PPARG HNF4G RWDD2B JOSD1 ZNF674 OR5L1 NASP BCL9L CLDN22 REEP3 TAPBP OR4S1 FAM221B SET ARHGEF15 QNG1 CTSS OR5L2 PRSS55 LTN1 ATF1 ACADS GCLC GTF2B PLTP UPB1 UBASH3B KIAA1671 SETD6 ABRACL SLC35G2 ITGAL LAMTOR2 WBP4 UBE2L3 TAF4 USP16 OR10AG1 UGT2A1 PTPN12 MSL2 ZNF774 CYP19A1 SLC38A11 ITIH4 FUT1 AGAP5 RCOR1 FOSL2 MYLK RBKS TMEM25 EXOC3L4 CBFA2T2 MAP10 CHUK ALDH1A2 SURF6 DYNC2I2 ADORA2A LIAS KIF27 XKR6 SLC11A1 FNDC4 HGS EIF5 ZSWIM5 THEM5 CPN1 CCND1 HGFAC NPLOC4 TMEM82 ECM1 GSTT2 SHE IZUMO1 SBF1 OR5B12 FBXO42 SETD1A TRIM73 TRIB1 ACOXL GATC ARL15 JAK3 UGT1A1 PDE6G TTC27 CSNK1G3 PPM1G FLT3LG SLBP SLC4A11 ITIH1 DLG5 SIGLEC1 XRCC3 OR5B17 FSCN2 DHRS9 USP39 AAGAB AKAP13 RXFP4 RHPN2 NR1I2 CDHR5 PLA2G12B ZNF280D COX19 ERLIN1 GRAMD2A ARFRP1 AGMAT DCAF4 PIGV PPP1R21 SLCO1A2 FZD9 RPS6KA6 UGT2B10 RANGRF SPATA31H1 NSMAF ANXA3 SMARCB1 C2orf68 EIF3K MAL2 APPL2 FCRLA OR4C16 SPEN FUT2 C16orf90 MRPL33 DTWD1 FAM180B APOE PGAP3 SDCBP NECTIN2 LMNTD2 CELA2B GRB7 MFHAS1 POGZ PLCG1 PTEN DDT IL20RB ADAM19 UBAP2L UTS2B ARL14 MYCT1 PPARD MLX NME4 DNAJB12 SLC43A1 PTMS MLXIP MROH2A RERG RGP1 ASAP3 PFAS TRAK2 CLCNKB IL18R1 OR5I1 VPREB3 WDR46 SMTNL1 BLOC1S2 MCL1 MYZAP CATSPERT TRAP1 PDE3A SPTAN1 SCGB1D2 SIRT2 HPD PHF6 CACNA1H UGT2B7 HRAS GPN1 OR5V1 THBS1 NDUFAF6 SLC2A6 GTPBP1 ANXA2 MAT2A MOCS2 CYP26C1 EPB41L4B PARP6 ZNF646 PPP1R3B NPR2 OVOL1 ZNF827 CKS1B CABP1 APOC1 BCL2 SCUBE3 RALGDS MAP3K15 OR5B21 TRPM7 STRC TSEN2 FBXO17 EFHD1 DAXX CHCHD1 EIF5A2 AGBL2 PHKG2 IQGAP1 KMT2A JUND BICDL1 NEIL2 TENM4 RFXANK RP1L1 SSR2 CEP55 NOSIP CYLC1 ARAP2 MAST2 TRANK1 GOLT1B SPX NFKBIB PAFAH2 OR4C3 NPAS2 MPV17L2 GPBP1L1 ONECUT2 OR4C12 ALLC KDF1 LHFPL2 TMBIM1 YIPF4 PGM1 PPP1R14A CYTH1 CTNND1 SELENBP1 C1QTNF4 CREB5 OR4A15 WASHC2C BCAT2 TDRKH HIGD2B PPIL3 CELA2A RPS6KA3 UGT2B17 CD276 ASTN2 AKR1C3 C1orf54 LINGO4 CHLSN MTX1 STRADB SEPHS2 RGS12 LENEP CXCR5 ALDH16A1 ORAI1 NOTCH2 ZNF341 DPY19L4 SNF8 TMEM245 NARS1 RETREG3 SCGB2A2 UPK2 GALNT4 TNKS DCAF16 SLC25A15 STAG1 HNF1B SH2D3A TOE1 DDTL MLEC MYO9A RNF34 SLX4 MYOF GABBR1 SYT11 OR12D2 MOK DPYSL5 CDK5RAP1 ZFAND2A DHX38 SCGB1A1 SYNE1 SLCO1B3 FAF1 PIK3R2 SELENOH SURF1 B3GNT3 IKZF3 MRPS21 VPS52 PITPNB KLC1 DNMT1 WWC2 ODF4 MMEL1 KLF15 ARRDC2 NLRC4 MED22 DEFB135 CCDC97 ZMIZ2 CIB1 PPP6R2 CNTNAP1 OR4S2 C1S SOX7 SLCO1B1 CNOT4 USP12 CDC42BPA GPATCH1 COL4A2 ABCB11 ARHGAP4 ZNF19 ABHD11 ST3GAL4 HNF1A FGF7 GTF2IRD2 GRK3 TMEM69 DPH5 CHCHD10 STX1A SERPINA1 REG4 TENM2 EXTL2 CHD9 IL18RAP NUP160 POC1B-GALNT4 KLHL8 FCHO2 GFRA4 CDKN2C MORN3 CREB3 ACP1 RELA CTSB NEDD4L HNRNPA2B1 MTRFR FKBP8 FLRT1 OMG UBE2Z PPP1R13B LRRC75B ALKAL2 PSMC3 GYS2 BANK1 NR0B2 ABITRAM SURF2 RD3L MRPL28 ITPR1 BACH1 DEFB134 PHLPP2 CIART CCDC12 SBNO1 FSIP1 TIMP4 CAMK2G BPTF MRPL43 CEBPA CTDSPL2 ARID1A ZPBP2 UBE4A PERM1 TENT5B ZNF839 SYNGAP1 GNLY CKB E2F2 INTS8 MARK4 GOSR1 KLF5 PPIP5K1 KCNN3 SLC9A2 LZTS2 FOXB1 DHDDS TMEM140 NFE2L3 DR1 C17orf58 RPL22L1 IGF1R COBLL1 PIK3R3 NFIB PXN GCKR SACK1E FPR3 AKR1C8 EMILIN1 CHEK2 TRNP1 RBPMS CD3E ATF6 BICRA RAB3A L3MBTL3 FCHO1 EXOC6 COX15 EPM2AIP1 ARHGEF11 ZNF512 CCT8 CCER2 IMPG2 ADPGK SRRM4 DBP FFAR4 INTS2 RMI1 ZBTB7B CEP85 BUD23 GBA1 FAM227B SPHK2 CABIN1 SCAMP3 ABRAXAS2 FAM227A MICAL3 TNIK DERL3 PEAR1 PURB GBA2 PRKAB1 DCST1 UQCC5 RNASEH2C PRUNE1 SSH1 DKK3 TRIP10 RIMBP3C MACROD2 PTH1R RIIAD1 TIMM10 FRAT2 TRIM51 AP4E1 CGREF1 CYP2W1 CA14 MYO1B CAD UBE2Q1 MSANTD1 NDST2 UGT2B15 SSR1 AFF1 AXL FASTKD5 GPN2 CALD1 ZFYVE1 WDPCP FUT3 DNASE1L2 SZRD1 GADD45G PLEKHN1 CLDN11 SPI1 DDX49 FNDC11 HMGA1 RUSC1 NTSR1 STON1 YPEL4 PBXIP1 VPS37D C12orf43 BBC3 TGM7 TACC3 IFI30 C22orf15 SLC75A1 CBY1 LITAF ATP5MJ PCCB SYNPO2L NRTN LCORL NOL4L H1-0 OR8I2 ZNF513 CCR10 KHK ZNF335 IST1 PRSS8 REC114 FCGRT PYROXD1 LRRK2 RPLP0 IL6R TPM1 GBP3 RBMS3 ATP5MG SCAP BLMH IFT80 FCGR3B TM4SF4 SOX9 PMFBP1 RPRD2 CCDC137 SH3KBP1 OR4C13 SLC7A14 PLEKHH3 PDZD7 PLB1 PEPD EVI2B PRSS36 MSTO1 RUFY4 CKAP4 FAM110B BORCS8 RALGPS2 PKLR WDR91 HIP1 MED13 MSH6 ITGA1 S1PR2 TMPRSS2 PIWIL3 TP53INP1 PMF1 ADAM15 EFNA5 ZDHHC12 GAPDHS CBX3 EFNA4 EHF STRA8 CTNNAL1 COA8 LACTB SLC25A10 SDHB EEF1AKMT2 BNIPL MICALL2 SRCAP AKR1C4 CELF3 SPOUT1 EVA1A LPIN3 MAST3 SENP8 GLYAT TM4SF18 TUBG2 SCGB2A1 DYNLL1 DNAJC5G SLC30A3 CFAP141 KIF26A MECP2 P2RX4 KIF9 NR2C2AP ITGA9 ZER1 VEGFA FOXRED1 HEXA TDRD10 CYFIP2 FGFR2 ZNF436 GKAP1 LRRC71 USP3 TIPE3 TARS2 RORA CALN1 LPXN GGT1 SGSM1 HMGN2 UBXN11 LRRFIP2 RGL4 RAB35 KAT8 HSD3B7 DDX17 ELP6 SH3YL1 KPNA2 EXOC3L2 CLP1 HES4 DRAM2 PDE4C CDK2AP1 MEF2B MCU KRTCAP2 TOMM22 P2RX7 NT5DC2 ACTG1 RPL18 VKORC1 ITPA SLC25A34 SPG11 TMEM120B OR5AS1 TRAF3 FBXO11 MAP3K7CL KLHL27 MICAL2 TMEM171 FAM184B PKN2 TAL1 EFCAB8 CERS2 OR2H1 ELP1 SMAD1 SPACA4 TCP11 TINAG CUX2 CATIP PCIF1 LCMT2 TMEM60 POP5 NCAPG HPR MYOZ1 DRICH1 FCGR3A TEX46 DYNC1H1 CELF1 STK39 TBL2 MAP1A BCL7C DAO PYGO2 HORMAD1 HSCB APH1A CRYBB2 OXLD1 ZSWIM8 LAG3 MAS1L KLHL26 RORC BIRC6 GSK3B GTF3C2 CASP9 UGT2B11 MPRIP ACE GBP4 TREH RASIP1 FNDC9 TCF23 SLC39A8 MRPS12 ST7 GOLGA4 PRSS54 SNRPD3 NPM2 TTBK2 RFX4 RBMXL1 GTF2H5 GALNT3 MOB2 PRSS53 ADH1B GLT8D1 SYTL3 MAPRE1 PLEKHM2 MUS81 UGT1A5 SLC2A11 ITIH3 ADAMTSL4 USP47 LIN7A PLEKHA4 GTF2A1L SMIM29 GRM4 CUTC PGAP6 SH3PXD2B DEFB130A L1CAM DUSP12 FRAT1 ALOX5 EMILIN3 GGCX GBGT1 FPR1 RNASEH1 ARNT TRIM48 ERI1 RSBN1L MET KYAT1 ISYNA1 MAP7D2 UGT1A4 CLDN24 EIF3J HSP90AA1 PLAU LRRC56 TTC36 BCR SLC50A1 MED19 RPL31 TRIOBP OR5B2 CCDC121 SCNN1A SFMBT1 RAPSN C3 TMPRSS11E ARHGEF2 RPS18 CINP SLC4A1AP NHERF2 LIPC SLF2 MLF2 DNMBP POFUT4 IQCH FAM13A IQGAP2 CFAP119 PLEKHO1 SRP14 MAP3K11 OR9Q1 UGT1A7 CASKIN1 GRK4 NUDT18 ACTN4 TRAF7 DMRTA2 MMACHC CDK6 OR2H2 UGT1A8 HSPB7 GNL3 LPP KRABD4 HMGB1 IFT172 ZNF281 OR5D14 SLC9A7 TRIM59 MTF2 SLC35F6 NCF1 AP5B1 TP53BP1 RAF1 STIMATE RPL13A AFF4 LRRC8A TPM3 SNRPC PBRM1 PREB STKLD1 CWF19L1 CRTC1 ADGRL2 COX6A1 NCK1 S1PR1 CEP120 SETD1B STIL GMEB2 CYP7A1 IFT46 OR11A1 COLEC10 SLC10A7 ZNF689 NAA10 LGI3 PPP2R3A NOL12 ATP4A ITK USP8 CDC42BPB TCF12 GALNT6 POLR3A DNAJC30 NUP210L ZFYVE21 SNX17 SMNDC1 IQCN EVI2A PROX1 TRIM50 MLLT3 HSD17B14 TNFSF14 SBSN BICC1 OR10Q1 ELF1 DNAJC16 CCDC18 IAPP ZFPM1 PPM1L TTC28 STIMATE-MUSTN1 RTEL1 ZGPAT KLHDC7A UBD CRYBG2 JAML ENTREP3 EFHD2 ABCC2 PNKD TMX2 UBR1 OR4A47 BLTP3A SFN PRTN3 TESK2 GON4L KAT5 RPL9 EML4 RNF151 DNMT3B TMEM187 SEMA4B ATAD1 ZFAND4 ATRN RNPS1 FAM167A SARS2 CPLANE2 ZBTB46 HSPA4 C2CD4D TNFSF10 EIF1AX NSUN5 PRDX1 DDRGK1 GNAZ GCN1 PHYHD1 GGT5 INSL3 SCT MAMSTR TRIM74 LHCGR MPV17 MYBPC3 BBS4 RAB25 HNF4A LUZP1 DMC1 E2F1 FNBP4 SNX9 OST4 TCP11L2 MYL3 RPS11 GPR146 EIF2AK4 PLCE1 TSC2 FAM53A CCDC160 HSPA6 TTC34 CCDC50 FDFT1 SLC5A6 BRICD5 MICU1 BCLAF3 FST FGF17 SURF4 TULP4 CAPZA2 MTA3 BMF GDF9 MCC SIPA1L3 ARPC2 PGCKA1 UQCRQ IRAK1 RPS10 SUGP2 PRR30 VPS45 HPDL PRMT6 FOXN2 ANAPC5 FCRLB CTF1 PKD2L1 GTF2IRD2B RSPO3 NISCH MYO18B STX4 MTMR9 TNFRSF6B TMEM8B BORCS8-MEF2B CTSK NTHL1 BAZ1B POM121C NAA60 RGL2 ORMDL3 BAZ1A LRPAP1 OR10C1 SERPING1 NRBF2 GALNT16 TCHHL1 ANKS1A MMAA TAT TMEM150A KLHL18 NCOR2 BABAM2 INSYN1 THRB KHDC4 TMED5 CIT BAG5 FGF21 CCNI2 SRSF9 MLXIPL EMSY DHODH ATP6V0A1 SLC25A35 LRRC3C CTSA ZFP91 C4orf51 GUCD1 PHLDB1 TBC1D8 SGIP1 SIPA1L2 OTX1 PCNX3 TRIM46 PTPMT1 NF1 SETDB1 BCL7A BRSK2 AP1G1 ARIH1 ZNF70 ZNF668 CASP8 NDUFS3 CCDC60 KPNA4 OR4C11 NOX1 ASAH2B GTF2E2 ZYX MMP15 FNBP1L ELL SNX32 RIT1 CERS6 S100A10 RPS10-NUDT3 CNTF TRIM54 PGP ENTPD7 SUPT7L CASTOR2 JMJD1C ATP8B1 CPD BCL2L11 CORO1C SPDEF COLEC11 GCOM1 LMNA DMTN COQ5 KLB WDTC1 SEC16B FARP2 SLC9A4 GTF2I CCDC163 CNOT1 USP44 GPR156 OR4C15 REEP4 GPBAR1 ARHGDIG LRRC1 EPCAM FAAP100 DPF1 DAP3 CD52 HR SMIM18 GSTT1 TCEA3 RENBP MUTYH TDRD9 FAM53B ARHGAP19 ZDHHC18 FHAD1 SIPA1 EPHA1 KCNN1 EXD2 TTLL10 VAMP5 ANP32E PXMP4 USP50 HTT OIT3 POLR3B SLC17A8 ECI1 SOWAHA RPS24 NUDT3 SYTL4 ANO7 CATSPER2 RCC1L TAS2R41 ATXN1L SEMA4G OR5D13 DPM3 CROCC TAF11 DCST2 LHPP OR10W1 DENND2D FLAD1 E4F1 CAPN2 SRARP MUSTN1 LACTBL1 SORBS2 HHIP CAGE1 KDM1A PHRF1 CFAP263 LSM6 OR5F1 TOP1 PRXL2B PARVB EPHA2 FRRS1L SETD2 INTS1 ABHD1 ECT2L POM121 DIP2B KDELR3 RBM25 PSEN1 FAM131C BCKDK ILRUN ZBTB17 PTBP1 UBE2G2 ZHX3 MINDY1 FCGR2B MTCH2 KBTBD4 TTC29 ZNF785 TECPR2 AXIN1 ENAH IFT38 GSTT2B MUC1 HDLBP UBR3 POLR2M CCDC116 VAMP8 GPR39 STON1-GTF2A1L PACSIN1 THBS3 KRAS SHROOM1 OASL PDX1 CYP26A1 GIP CEPT1 ASAH2 C3orf80 PMVK LSM4 MACROD1 GSDMB KCNG3 IGLL1 BZW1 PLXNB2 NOSTRIN ASH1L COQ8A NAT2 HSD17B13 GOLM2 MRPL9 SMC4 RHOF A1CF MEX3A GINS3 YES1 FGFR3 ADAR OR4A16 UBOX5 EFNA1 LHFPL7 CXCR1 TUBGCP4 UGT2B4 TNFAIP2 SLC4A8 CLDN23 CGNL1 SLC30A7 REXO4 PARD3 NR1H4 STX1B NDRG4 CFL1 CA11 AZU1 RNF40 FHIP2B SERTAD2 DEFB136 UBQLN4 ADPRH KRTCAP3 MARK3 CENPW SEC24C FSHR CLK2 FUT6 CEBPG PTPN23 WDR20 PLA2G1B ZNF469 SPC25 TRMT61A TTLL13 RNF10 CCNE2 OAZ3 LTO1 RASSF7 ZNF768 PALM3 CAMKK2 CYREN NR5A2 ENDOG SELPLG AP2A2 MAPRE3 NEK4 MAPDA TULP2 SLCO1C1 YY1AP1 ISG15 MLH1 GOLPH3L CHST7 STAT4 CFAP20 SALL1 ICE2 ASRGL1 CD3D PELO ACOT1 MKRN2 RCN3 CARS2 RPS2 MRPL4 PAPLN NAGLU SH3BP2 REPS1 PIK3AP1 TXNL4B HNRNPUL1 UBXN2B HP KALRN GDPGP1 DDI2 HPRT1 SPCS1 SUSD2 FLRT3 ZNF76 NPTN CHD6 SFTPB OR4P4 IL27RA PPIA CCDC17 SULT2B1 UGT2A2 PFDN6 IL12RB1 NUP205 CXCR2 MLIP SKI TMEM40 GABPB2 KCNK3 ATRAID IRF7 HNRNPK STYXL1 CACFD1 AMN TMEM129 RAB11FIP4 NUDT13 HELZ2 ADAM30 PCNP FLACC1 AAMP SLC2A2 UGT1A6 TLN1 FRMD5 SLC25A28 ADD1 ITGB2 TOMM40 SAMD3 ENSA GLIS3 UGT1A9 KDM2B NOP14 CDH4 PLD6 HCFC1 LEAP2 OR6Q1 NOC3L NGRN FBXL19 SUMO3 SPPL2A ORAI3 MSRA ADAP1 PKM TRIAP1 SLC25A44 BLK COMMD7 HEMK2 LIME1 CDC42SE1 CBLB NBEAL2 TCHH TBL3 PDIA2 NIPAL4 LTBR FBLIM1 FKBP6 BTBD18 CTRC HDX ETV3L H2AZ2 COX7A2L HNRNPR OTUD7B CSRNP3 POC1B CKM USP36 MYMK SHC1 DOK7 MSI1 SYNJ2 UGT1A3 RASL11A ADAMTS13 OBP2B PDZK1IP1 MLLT11 PRKG1 TP53BP2 ING1 ARL16 OR1S1 DOCK11 ZNF747 HCN3 TMEM147 CYP2C9 YDJC SPECC1L RNF181 EHBP1 HSPA12B SMAD3 SPPL3 COASY TNPO1 FCGR2A MUC6 BRIP1 ITGA2 ZCCHC10 AGBL5 GPER1 KLLN SLC39A13 ADAM33 CYP2C19 CLK1 ATP5MC1 ENOSF1 NECAP2 CAVIN1 GSDMA OR5B3 ALPK2 PRR14 RAB36 FNDC3A SUN2 SCGB1D4 TM4SF1 AKR1A1 TGFB1 RECQL CAPN12 GATA4 MIF GPATCH3 DENND6B KYAT3 PSMC3IP PKD1 CSNK2A2 SIRT4 MSMP PTPN3 UGT2A3 OR5D18 PPP2R5C PPP1R15A SEMA4A TBC1D13 ZNF764 SLC2A13 NOXO1 METAP2 ZDHHC5 FDPS PRPF3 SPATA21 CRYBB3 FECH ACSS3
Column: 41387_2026_440_MOESM12_ESM.xlsx-Sheet1-Unnamed_8

Paper: PMC13478528
